Gene lists read by software from the paper's tables and supplementary files (Rummagene). Names were converted to human gene symbols, whatever the organism studied; row order is not kept.

Genes (537): CEBPZ RAD21 NFKBIZ GPBP1L1 ZFP64 KMT2A KAT2B NR2F2 SNAI1 NRL ZNF101 AKAP8 PCBP2 RCOR2 ZNF224 ZNF766 ARID4A SFPQ RFXAP MTA3 ZNF281 RBM22 XRCC5 GATA2 HIVEP1 ZNF256 MAX SMAD3 SSRP1 ZBTB8A ZNF512B ZNF10 NCOR1 ZNF264 MAZ NFIL3 ATF7 FOXO1 ZSCAN31 IRF2 HNRNPH1 ZNF782 HNRNPL CBFB ATAD3A ZNF597 SMARCC2 HOXA3 ZNF230 ZHX3 RFXANK POGZ YY1 TARDBP ZNF138 BRCA1 HLF ZNF800 TAF15 ZNF644 ZNF124 MIER3 ZNF510 ZNF777 SOX6 ZKSCAN5 CTCF ZNF616 ZNF260 ZFP1 ZNF483 KDM2A ZNF615 ELF3 ZNF697 ISX BCL6 GABPA ZBTB26 ARNT ZNF619 ZNF367 ZNF512 NFRKB ZFP37 TCF7 EGR1 ZBTB40 MNX1 ZNF3 ATF1 LCORL MLLT10 NR0B2 ZHX2 IRF5 AFF4 ZNF574 PCBP1 DDIT3 NFYC ZNF678 IRF1 SUZ12 ZFP14 ZNF511 NFE2 ARID5B SIX4 KDM6A CEBPA SIN3A ZNF772 GATA4 HCFC1 ZNF839 RCOR1 SOX18 ZFP82 ZNF687 ZNF569 TRAFD1 YEATS4 FOXA3 CBX5 TEF ZNF784 PAXIP1 MAFF GTF3A ZMAT5 ZNF740 ZNF891 EP300 SPEN LRRFIP1 ZBTB14 KMT2B ZNF761 HBP1 ISL2 KLF9 ZNF775 USF3 MEF2D NFYB ZNF7 PBX2 DMTF1 SMAD4 ZBTB3 EED KLF12 STAT5B ZZZ3 PTBP1 MTF1 KDM5B CEBPD ZNF83 HHEX PATZ1 TBX2 ZNF710 ZNF143 RAD51 POLR2A ZBTB4 ZSCAN9 CEBPG ZNF792 SMAD9 MTA1 ZBTB7A SAFB2 CCAR2 GATAD2A PITX1 SRSF9 TCF12 E2F2 PLRG1 FUBP3 ERF ETV4 IKZF5 TEAD3 SAP130 GTF2F1 RBPJ LBX2 TFDP1 MYNN ZKSCAN8 PRDM15 ZNF383 ZNF580 TEAD4 HMGXB4 ETV5 DLX6 ZBTB10 RBM39 SMARCE1 ZNF773 ZSCAN29 YEATS2 TFDP2 ZNF501 AGO1 NFATC3 TCF7L2 KDM4B MXD4 ZNF217 MAFG MATR3 HNRNPK IKZF1 TFE3 ZNF33B GMEB2 ZNF30 MXD3 ZBTB25 ZXDC ZNF543 TCF3 ZNF274 ZBTB44 RFX5 ZNF691 CHD4 ZNF707 USF1 SOX13 E2F1 RARG BMAL1 ZBTB49 THAP11 STAT6 TUT4 DMAP1 MNT ZNF25 MED13 ZNF607 SP140L ZNF48 ELF4 GABPB1 RFX1 DZIP1 ZNF446 TBX3 WIZ ETS1 FUS RERE HNF4G ADNP LCOR CREB3 U2AF1 ZNF205 KDM3A ZNF770 MYRF ZBED4 PRDM10 ZNF451 SRSF4 MIXL1 ZNF526 EHMT2 ZSCAN20 ZBTB46 ZNF570 ZNF768 THAP8 MAF1 ZSCAN22 FOXP4 E2F5 PREB SMAD1 ZNF343 ZNF282 HDAC6 TIGD6 TIGD3 NR2C2 CERS6 HMGXB3 ZBTB1 MTF2 ZNF333 ZBTB7B ZNF207 TBP ZNF414 ZNF709 ZBTB33 ZNF513 TFAP4 ZNF20 ZNF121 ZBTB37 HOXA5 ZNF24 TRIM22 MLX NFAT5 HNF4A SP2 MEF2A ZFP62 EZH2 ZNF276 NR2F1 ZNF577 PRPF4 UBTF ZNF703 ZNF548 ELK1 ZNF556 THRA THRB MAFK NR3C1 FOXJ3 SETDB1 ZBTB21 ZNF296 RELA ZKSCAN1 FOXK2 KAT7 ONECUT2 ZNF485 ETV6 XBP1 KLF13 MXD1 ZNF778 GLI4 ZNF362 ZNF598 ZNF180 MBD1 ZNF550 CREM TSC22D2 FOXA2 PAWR GPN1 SIN3B ZNF337 POLR2G MIER2 ZNF12 ZNF737 ZNF660 ZFP36L2 NCOA5 ZNF318 RBAK DRAP1 ZNF331 ZNF503 MED1 AHDC1 AGO2 NFE2L1 KLF11 SRSF1 FOXA1 SIX1 HMG20B REST ZNF326 PLSCR1 E2F4 OBI1 LIN54 TEAD1 ZBTB24 PHF5A ZNF549 SMC3 ZNF639 KLF16 FUBP1 TOE1 NFE2L2 BCLAF1 JUND DNMT3B TP53 HINFP FOSL2 ZNF350 NBN KDM1A FOXM1 TAF1 RORA ONECUT1 ZNF786 NKX3-1 ZFP36 ZNF530 ZNF652 MYBL2 FOXP1 ZFX CREB1 ZNF674 SYNCRIP SKI RBFOX2 STAG1 CEBPB ZMYM3 ZNF317 ZIK1 ZFP41 ZNF614 NFIA KRABD5 DNMT1 ESRRA SNAPC4 RNF2 ZNF33A SP1 BRD4 ASH2L HDAC2 ZNF280D HSF2 JUN SP5 GATAD1 ZNF547 GZF1 AHR ZSCAN30 HOXD1 GFI1 ZBTB39 FOXK1 KAT8 ZNF384 ZNF263 ZNF382 ZBTB42 SOX5 ZC3H4 DPF2 BCL3 NRF1 ZNF572 HMGA1 HNRNPUL1 USF2 ZBED5 NFYA ZNF17 RFX3 ATF6 ZNF713 NFKB2 CBX2 ZC3H8 ZNF609 PAF1 ZNF280B RREB1 AKNA ATF2 ZNF432 ZNF460 PHF8 RXRB PHF20 ZNF490 CHD2 NAIF1 PPARG HNRNPLL KDM5A HOMEZ ZNF232 EEA1 ZNF557 SATB2 ATM FIP1L1 ARID4B ATF5 THAP9 NR2F6 ZNF629 RXRA ARID3A NONO ZNF44 HNF1A ZNF142 TGIF2 PHB2 YBX1 ZNF484 RARA ZNF608 ZBTB43 TBL1XR1 GMEB1 BHLHE40 U2AF2 HMG20A ATF3 ZFY HNF1B ZNF776 KLF6 ZNF234 SNRNP70 HDAC1 NR5A1 ZNF335 ZGPAT ELF1 ATRX
Column: Suppl_TableS4.xlsx-Sheet1-Unnamed_1
Caption: of TFs ChIP-seq and DNase-seq experiments related to liver from the ENCODE 3 project (**Supplementary Table S4**)  Supplemental data

Paper: PMC8812507
